Paper: PMC13761461
Gene lists read by software from the paper's tables and supplementary files (Rummagene). Names were converted to human gene symbols, whatever the organism studied; row order is not kept.

Column: v1.xml-Table_1-Gene
Genes (7): NTRK1, BDNF, GFRA1, RET, NTRK2, RPLP0, GDNF
